Paper: PMC12721125 (part 161 of 164)
Source: Rummagene, which extracts columns of genes from supplementary tables. Genes are given as human symbols even where the study used another organism, and not in the table's order.

Column: peerj-13-20467-s007.xlsx-c2_cp_kegg_v2023_1_Hs_symbols-Unnamed_12
Genes (172): PMVK, SHMT1, PAPSS1, PRPF19, HRH4, SOCS3, MTHFD1L, P2RX4, ATP6V1G2, SDHD, FCER1A, HK1, ARHGEF7, PSEN2, CD28, PMS2, UGT2A1, ADIPOR2, CXADR, PTK2, AKT1, ARAF, HEXB, PAH, POLR3K, SARS2, GMDS, FDFT1, LBP, IL4I1, ROCK1, ADH4, FN1, AOC3, PML, EPB41L3, GUSB, FADS2, ABCA10, HADHA, ALDH2, HK2, TCF7L1, CCL3, LEF1, SPAM1, MAPK10, PPP3CC, CYP7A1, ABAT, MLH1, VAMP1, PLCB4, MAP2K2, ST6GALNAC1, MGAT3, SEC61G, LMNA, POLR3GL, ADRB1, CYP4F2, CCL5, NKX3-1, ATP1A1, PSMA5, RFC4, RPS11, IMPDH1, ELOC, MAP3K1, HNF4G, CYP11A1, AGA, XRCC6, ULK1, PRDX5, TBKBP1, CACNG8, ITGA3, ACOX3, HLA-C, GTF2A1, PLA2G2E, FCGR2C, UGT2B28, GSTA5, RRM2B, AGPS, FXYD2, GNMT, B4GALT4, POLR2J, EHMT2, ADCY7, THBS4, MS4A2, GLS2, P4HA2, ETV6, CYP27A1, OXCT1, SOD1, CREB3, CREBBP, AKR1C3, PAK2, HS2ST1, PIGG, FBP1, PHPT1, PPP3R2, RPA1, BAD, GK2, IFNA2, PTPN6, WNT2B, CHST13, TAP1, NUDT12, DYNLL1, PTDSS1, CHPF2, ATP6V0A1, JMJD7-PLA2G4B, SKIC3, WNT3A, FUT3, ALPI, IFNA1, PDE1A, ATG4B, DDC, ACE, CRHR1, PDCD1LG2, DDX42, ANAPC1, INPP5B, MAPK9, ACAT2, BRAF, GYS2, ACADVL, NAGA, ACER2, FCGR1A, DGKZ, ICA1, SCNN1B, UNG, PER1, CDK1, ACTN1, ADH1B, ASL, NME6, CLCA4, VAV1, FZD4, COX8C, IGF1R, GP5, IARS1, TNFSF13B, POLE3, SERPINA1, TOMM40L, CTF1, DPYS, RPA3, ADCY5

Column: peerj-13-20467-s007.xlsx-c2_cp_kegg_v2023_1_Hs_symbols-Unnamed_13
Genes (168): SLC27A1, UGCG, ABCD4, SNAI1, DAD1, SULT1A2, MECOM, RAD51, MAP3K3, RARS2, AKR1C3, CACNG6, BUD23, CACNA1A, RFC4, MAN2C1, IFNA1, MTMR1, ADSS2, AMACR, LMNA, NT5C1B, DCTN2, PAPSS2, IRAG1, LSM6, INPP5D, IGF1R, ACOX3, HLA-C, OR52K1, PRKAG2, ADGRB1, CLOCK, PFKFB3, ATP6V0B, RPS6KA6, GLUD1, JUP, HGSNAT, ACAT1, RHEB, SPDYC, MAP2K1, VAMP3, BRAF, ITGA2B, SC5D, ELOB, FADD, PRKCG, AIM2, RAC2, MAPK10, HK1, GSTZ1, STIP1, EIF4EBP1, SHMT1, IFNG, FGF3, FZD8, MYL7, ROCK1, ALDH9A1, PRKAA2, MT-CO3, PRKCA, INPP5A, IL4I1, MGST2, ITGA4, PLA2G6, TGFA, MTHFD1, CTSW, GRIN1, STAM, UXS1, RPS12, PSEN1, CETN2, UGT1A9, ARPC4, BLVRB, AGTR2, CHST15, POLR1B, PECR, FUT2, IMPDH2, HMGCL, PPP3CC, POLD3, POLR1D, INS, PLAUR, ITGA9, CYP2C18, INPP4A, KDELR2, ADH5, PRKDC, HSPA5, ACY3, ATP6V1G2, NCBP1, CACNG8, ALDH6A1, FCGR1A, SCNN1A, ACAT2, GOT1, TKTL2, EHHADH, AKT2, RIPK1, WNT11, VEGFC, FMO4, HLA-B, TAF4, GRM1, SMS, GALNT9, GLUL, TACR3, CHST4, IKBKB, ICOS, MYH13, ACAA2, ANAPC1, DHDDS, APC2, TUBB2A, GTF2B, HLA-DMB, ATP2A3, HK2, MTHFD1L, GLA, PSMD8, PIGZ, ST8SIA1, MYH14, HADH, ACHE, COASY, CCL27, H2AC21, DVL3, GADD45G, TNF, ANAPC10, MTOR, PIWIL2, HS6ST2, NOD1, ADRA2C, OGDH, CCL4, ADH1B, SHC4, NKX6-1, TNFSF14, ABLIM3, PRKCD

Column: peerj-13-20467-s007.xlsx-c2_cp_kegg_v2023_1_Hs_symbols-Unnamed_14
Genes (166): HHIP, FGF4, PGD, JMJD7-PLA2G4B, P2RX5, SDHB, ACP1, FUT1, B4GALT7, ALDH3A2, PAFAH1B3, HLA-B, RRAS2, NLN, BRAF, PTPRN2, INPP5D, ERBB2, B3GALT4, ADH1C, GPT, PTK2, HLA-DMB, BAD, PLA2G3, GPAA1, GCAT, LDHB, PDPK1, PPP3R1, GALNS, PRDX6, HK3, NRF1, F7, VEGFB, TRMT11, ATP1A3, ATP2A2, MVD, PSMA4, RNASEH2B, ST3GAL3, CYP2C18, MAP3K4, GSTP1, SIKE1, CHST12, BNIP1, CARD6, SF3B1, ADRB1, TP73, DEGS2, PLCB3, IMMP2L, UBE2S, PNPT1, HNF1A, NT5C3A, ALDH2, ABCA3, PTGES2, WNT9B, FZD9, PCNA, PDGFRB, ACAT1, KMT5A, GRIN2A, EXOSC3, NCF4, ACSL6, GP9, HLA-C, IGF1R, SCD, LIPA, MAP2K1, B3GAT3, ITGA9, RPL36AL, ATP6V0B, SCD5, ALDH1A3, ALDH7A1, IKBKB, TLR6, DGKE, ACSS1, DIAPH1, H3C14, PPP3R2, PLA2G10, AQP3, OR52I1, PGF, ID1, IL15RA, CES2, BMAL1, RFC5, GNPNAT1, SPRY4, DCXR, KIR2DL2, GALNT7, CYP7A1, HSD11B2, ITPR3, MTHFD1, COL4A6, WASL, HK2, NARS1, DGAT2, CRH, DCLRE1C, PIP5K1A, UGT1A5, PLA2G2C, FCSK, ITGA3, CA8, ATP1B2, UNG, PRKAA1, FZD6, PLA2G2E, CACNG6, PRPS2, WNT10B, MAP3K8, FCER1A, LAP3, MGAT2, B3GALNT1, HAO2, BDH1, ACAA2, PRKCD, PTCRA, RAC3, PHYH, DPYD, INPPL1, POLD3, CKB, MAP2K2, CD14, ITGAL, PRF1, LIG1, PAK4, MAN2B2, DAPP1, ATM, POLR2K, RYR2, IL4I1, CX3CR1, LGMN, GTF2A2, IL21R, ATP5PO, CLTCL1

Column: peerj-13-20467-s007.xlsx-c2_cp_kegg_v2023_1_Hs_symbols-Unnamed_15
Genes (162): SMC1B, HK1, PLA2G10, COMP, IL7R, ALOX15B, SERPINB5, RXRB, B4GAT1, ITGA11, KCNJ1, ADH1B, UROS, MYD88, IKBKB, AGK, ST8SIA5, TAT, CA14, HADH, HEXA, DVL2, IDUA, ANAPC1, POLR2J2, MARS2, HMGCR, CREB3L1, MTR, CYP8B1, EXOSC1, IHH, IFNA17, HLA-B, DDO, ADH4, NOS3, RPA1, H2AC19, COX5B, NEU3, PGF, GSTZ1, POMC, IL22, SYNJ2, SEC61A2, PIWIL1, IFNA1, WASF2, HLA-DMB, GRM1, ADH1A, HADHA, FOXA3, PHGDH, IGF1, NMRK1, LARS2, FGF1, FGD3, RAD50, IL15, OR51D1, MAP2K4, LGMN, PLA2G2D, MAGOH, SULT1E1, IGF1R, BRAF, ACADM, MAP3K4, CACNA1B, ID2, METTL2B, FUT8, PLA2G2E, KIR2DL3, RPS13, AMPH, PRKCE, UCKL1, ADSL, IDH3A, PPP3CC, NRCAM, RBKS, ILK, UBE2O, HLA-DMA, ADH1C, MMP9, ATP2A2, PSMA3, HLA-C, CACNG7, ROBO1, PLCB4, DGKZ, INPP5B, KITLG, RPA2, STX3, ATR, CEL, MYH1, LDHC, CCL5, ATP6V1G3, GCNT4, ALG12, RFC5, ABCB11, GABARAPL2, VAV2, PLA2G6, CACNG6, ACP2, UGT1A9, CCL13, TAF11, ABL1, MAP2K1, PIGU, MAPK11, RPEL1, HSPA1A, MAP3K7, ARSA, SLC4A4, PTK2, NANS, SNW1, MT-CO2, PDPK1, PSME3, ENPEP, GALT, MAP2K2, HS3ST1, TACR1, LDHB, NEIL1, PIM2, RAC2, HGS, HIF1A, DCTN2, GFPT1, LY96, CREB3, FZD7, POLR2K, ENOPH1, SCD, CHST7, PFKFB2, PLAU, MGST1, PANK2, AFMID

Column: peerj-13-20467-s007.xlsx-c2_cp_kegg_v2023_1_Hs_symbols-Unnamed_16
Genes (168): ADH5, PTPN6, IL9, BRCA2, NDUFS7, CYP2S1, MTMR1, BCAT1, CASP1, HLA-B, ALDOA, FGF2, MCEE, OXA1L, UGT2B11, UCP1, UBE2M, ARPC5, WNT9B, MAP2K1, SCLY, LY96, ABCD3, PPP3CC, HCCS, UPB1, NOS2, RAC2, ITGAM, NME6, NCF2, RPA1, VPS37C, PIK3C3, EIF4EBP1, ECHS1, RXRB, GRIN2B, RPRM, WNT9A, GALNT11, HK1, TAF12, ITGA2B, GRB2, HEXA, PLA2G4B, GLUD1, CACNG7, HADHB, COL4A1, ACSM1, BCO1, JMJD7-PLA2G4B, POLR2L, CYP39A1, TM7SF2, SPHK1, GCNT2, ATP1A2, SENP2, HACD1, RPA3, MGST3, ATP2A2, HLA-F, EDC4, COX4I1, FARSB, VAMP2, DGKD, CREBBP, CDC40, LDHD, CTSS, TKFC, HNF4A, DMGDH, MYH14, OR2J2, MAP2K2, TGFA, SDHC, UST, RYR2, ADCY5, NRAS, MLH1, OGDH, IFNG, HLA-DMA, PSMA2, INS, ATP1B3, ATIC, IDI1, SMO, ICOSLG, HEXB, CXCR2, GPT2, MAPK9, RPS6KB1, PLA2G3, ADCY3, CXCL8, CTTN, ITPR3, ALDH3B1, PGAP1, NT5C1A, ABL1, POLE2, ADA, ACP5, ANAPC7, RAD23B, RIPK1, IKBKB, UGDH, MT-CO1, F10, CCL4, CPA3, PDPK1, MDM2, ALDH7A1, CCL11, CREB3L1, SETMAR, PLA2G2A, HS3ST3B1, HSD11B1, ETNK1, FZD1, G6PC2, FADD, DOCK2, PIP4K2B, C9, PGF, APH1A, ALOX15, MAP3K8, DDC, BHMT, ACSL6, PLA2G10, TUSC3, RPL35A, B3GALT6, RXRG, JAK1, DHODH, CHST6, SLIT2, MIF, PCNA, GBA3, DHDH, AKT1, TAS2R5, ADRB3, HYI, ITGA4, ATP6AP1, IBSP, ADRA2A

Column: peerj-13-20467-s007.xlsx-c2_cp_kegg_v2023_1_Hs_symbols-Unnamed_17
Genes (163): MVB12B, GRM1, SPIRE2, PDPK1, HLA-A, CACNG7, RPA4, NDUFS7, CTSG, ROBO2, FGF21, TPH1, CD34, BCAT2, CLDN20, RXRA, MYH15, ABCA2, ACAA1, OGDH, PIGT, PAFAH2, MYL12A, F9, GSTA3, RPTOR, HLA-DMB, EXOC7, PARP4, MT-CYB, GLS, MTHFR, GOT2, CCL13, ITGA3, BAX, SEC11A, RDH10, RPS6KB2, HSD17B2, MAN1C1, PLA2G4A, MAS1, IDH2, AKT1, PARVG, MAP2K1, MAP3K8, IRAK4, ATP1A4, CA9, CXCL8, ADRA2B, CD36, CACNG8, ADCY4, CD40LG, SHC4, HEXA, WNT9A, CHP2, GUSB, RBX1, HADHA, WNT10A, ALDH7A1, AARS2, LEF1, AP4S1, INS, HK2, PRKCG, CFLAR, HS3ST2, PTPRJ, ITGA4, HMGCL, PPM1D, COL4A2, PLA2G12A, SGPL1, NAA80, JMJD7-PLA2G4B, AKT2, IFNA21, RBL2, CREB3, HAGHL, CNOT3, GLA, STX10, SHMT2, PLA2G4B, PIP5K1B, NSDHL, ANAPC11, FCGR1A, DDO, SF3B3, POLD3, SOD1, OR8I2, B3GNT3, POLR1D, HK3, CH25H, HADHB, GRID2, ADH1C, CGA, CCL8, BAD, SGSH, FZD3, ALDH3B2, MAPK9, AGPS, UGT2A1, RPA2, AHCYL1, NKX2-2, RPL37A, ADH7, PTK2, HLA-E, HLA-C, MTMR2, PFKFB1, GSTO1, ALDOC, UGT2B11, UBE2Q2, ATP6AP1, INPP4A, FZD8, DBI, POLR3H, MT-ATP6, TPMT, ATP2A3, RAC3, CYB5R3, PPP3R1, MAPK10, QPRT, BRAF, ACO2, AGPAT3, FZD4, TGFA, MSH6, KAT2A, NOS1, TAF5L, ALDH9A1, GCNT1, PSMF1, TUBA1B, PLCD3, DGKE, RB1, CCND1, CHST13

Column: peerj-13-20467-s007.xlsx-c2_cp_kegg_v2023_1_Hs_symbols-Unnamed_18
Genes (153): HLA-G, IL4I1, LAMP2, ONECUT1, GGT7, MME, ALDH3A2, CYP4A22, HSD17B3, TACR2, P2RX1, IDH1, RXRG, UGP2, CA1, MAP3K7, NAMPT, CREBBP, IFNA6, MAPK9, SOD1, LEF1, BRAF, CYP26A1, RIPK1, CFTR, PRKACA, GSTM1, HS6ST1, CD276, AKT1, ANAPC5, PLA2G6, B3GALT5, RPS15, PLA2G2F, ERBB2, CSGALNACT2, MYL7, DGKD, UGT2B10, PRKCG, HLA-DMA, HEXB, CCL7, CACNA1A, CREB1, GFPT1, OR2D2, ACOX1, YARS1, NRAS, DBT, MAP2K1, AOC3, ACSS1, AWAT2, TGFB1, ALDOB, ADH1A, BID, TFPI, PTGS2, BAX, VAMP7, FLCN, SRR, HLA-DPA1, MT-CYB, PARP3, IL17RB, DVL1, CD40, DPM2, DBH, CDO1, PIGK, RNASEH1, COX8C, GNAT3, HADHA, CDK1, TAF13, WNT4, TREH, CHAD, MYL6B, SPDYC, ADSS1, IL12B, ABCC2, DDB2, H3Y1, PIKFYVE, ADH4, ATG5, SPCS1, SHMT2, CNOT2, IL1B, ROCK1, PLA2G2A, GSTP1, ABL1, GALNT8, ATP1B1, ALDH9A1, WASL, UCHL1, NAT1, CARD8, PPARG, MAPK10, GANC, PNPT1, POLR1E, PECAM1, AKR1B10, RAB5B, BAD, GRIN2C, GOT2, GUSB, RPA3, CPEB1, NR1H3, CUL1, ITGA2B, NEU3, PLA2G2E, ITGB2, ADAM17, PLXNA1, TPM2, RPA4, PIP4K2B, CD19, CACNG6, CYP3A43, IFNG, SRSF9, PRKCQ, MAP3K1, HLA-B, AKT2, CXCR1, POLR2L, HLA-A, ANAPC7, ARPC4, ATP1B2, ITGA5, SOAT2

Column: peerj-13-20467-s007.xlsx-c2_cp_kegg_v2023_1_Hs_symbols-Unnamed_19
Genes (155): RXRB, PDGFRB, CYP21A2, RPA3, PIGY, ARPC5, MT-ATP8, ADH6, PLA2G4E, MAPK10, ACY3, UGT2B11, NEDD4L, SEC11C, XRN1, RBL1, GNG13, HADHA, ACO1, GLS, MYH1, JAK3, ATP6AP1, PLA2G5, MDM4, GZMB, INPPL1, GPR35, ARPC1B, RB1, RAC3, SHC4, BACE2, DDC, IMPA1, MDM2, AKT2, AMY1A, MT-CO3, NOS2, ABL1, RPL37, LCT, CRB3, PSME4, WNT2B, SNAP47, LMNA, PLA2G6, MMP2, GGT5, ALDH3A2, FTMT, SOD2, AKT1, NARS2, NEUROD1, UBE4A, MAPK11, NAGLU, PPP3R1, GLUL, ICOS, ACIN1, PPP1R12A, PLA2G10, NRG3, PTK2, PLA2G2E, ANAPC5, ATP6V1F, OR2D3, LDHB, BAD, TP53, PARP2, AICDA, PLA2G2F, NRAS, ADH5, VAV1, XYLB, UGT2B7, PCCB, ULK1, ACOT1, HS3ST3A1, GPX7, AGPAT4, FPGT, ITGA3, CD40, GSTA5, AVPR2, CCL11, CSNK1G3, B3GAT2, ACSL6, CCL7, RUFY1, CES5A, FCSK, PGAM2, PDGFD, TG, ICOSLG, NME1-NME2, FZD6, MAP2K1, PRKACB, GP5, MAPK3, ARRB2, FCER2, GALNT14, DPYS, MAPK9, POLR3H, RAD51C, KIT, CCL3L3, BID, ECHS1, PSAT1, NT5C, CREBBP, F8, CXCL8, POLR2K, INS, H6PD, IL2, CD14, POLR2J3, POLD3, ATP1B3, SMPD4, PCYT1A, ADH7, H4C9, APIP, PLA2G4A, ABO, JMJD7-PLA2G4B, IL12B, ABCC11, RFNG, BBOX1, RNASEH2C, AKT3, GTF2IRD1, DPM1, ITGA7, MT-CYB, HLA-DMB

Column: peerj-13-20467-s007.xlsx-c2_cp_kegg_v2023_1_Hs_symbols-Unnamed_20
Genes (158): LAPTM5, ABCC6, KHK, ID4, PRKACG, BRCA1, BHMT, RPEL1, OR4K13, NOS3, MMP1, HEMK1, AKR1B1, MYL7, PDE11A, CREB3, MRE11, ACOT7, ADH5, FZD9, ACYP2, GAD1, CACNG7, CASP3, POLA2, DPYD, BAX, AFMID, EDNRA, IFNA7, SGMS1, NMNAT3, NFAT5, COX5B, ADRB2, MAP2K1, VTN, THRB, CYP2C9, PLA2G1B, AMY1B, HLA-DMA, RAB5A, IRAK4, GYPA, PLA2G12B, MAT2B, UGT2B10, MCM4, MGST2, GALK2, PLA2G10, ME1, RPA2, GARS1, MYC, GANAB, POLB, FCGR3B, CD14, HLA-A, HSD17B1, SEC22B, PTPRN, NCF4, CYP2A13, HIF1A, NDST2, MAP2K2, B4GALT3, CADM3, MEFV, PARN, IL1B, PTPRF, RB1, GRIN2D, KLKB1, TAF9, VASP, AKT2, ROCK1, DGKH, ACLY, JAK2, PIGL, CCR9, INS, PDGFRB, BTK, METTL2B, AKT3, FLT3, ADH6, SHH, F11R, AASS, RPS6KA2, ATP5PD, UGT1A9, POLD3, RPL38, CLDN20, RXRG, MAPK9, TXNL4A, LEF1, ALDH9A1, WNT11, HIBCH, PRKCG, NANP, COL4A4, IMPA2, SPCS2, GRB2, ATP1A4, HK3, SMAP2, GSTO1, VAV1, PSME3, RET, HLA-DPB1, POLR1A, CGA, MPV17L, GSTA4, MAPK10, ARPC5, ETS1, FBXO43, PLA2G5, GOT1, FZD7, MAPK14, CACNA1A, HEXA, RAC2, TAS2R3, PLXNA2, CD40LG, ERO1A, ALDH6A1, AMT, RBPJ, UGT2B4, P4HA1, VAV2, B3GNT6, PIK3R4, CCL8, RXRA, TPM1, ATP5PO, CSGALNACT1, ARPC3, TUBB4A

Column: peerj-13-20467-s007.xlsx-c2_cp_kegg_v2023_1_Hs_symbols-Unnamed_21
Genes (155): CR2, ATP1B2, GLDC, HMGCL, WASF1, ADH1B, PCNA, ITGA4, POLR3C, PLA2G12B, CREB3L3, PLA2G4B, SMAD3, IARS2, MMAB, MAP3K14, BID, EHHADH, PIP5K1A, ABCC3, NDST4, THBS4, CDC14B, POLR2K, PLA2G6, AWAT2, WNT10B, SEC62, DMD, GPX6, AXIN1, IL13, MAPK9, EDN1, ATG7, APEX1, HAL, NDUFA2, AP1S3, C1D, PRICKLE1, UGT2A3, MAT1A, NCF2, VAV2, ERBB4, POLE2, FLT1, ADH1A, GAD2, MMP1, TCERG1, PIGV, G6PC1, ERBB2, MGST1, GNA12, MAPK11, SPI1, THPO, HLA-DPA1, AOC1, ADRB1, PSMB10, SMC1A, AKT2, HLA-DMA, JMJD7-PLA2G4B, CYP1A1, INPP5D, VAMP4, IKBKB, BLNK, PNP, MAP2K3, ITGA2B, RPA2, WNT1, PRPS1L1, FZD8, AKT1, ITGA5, PLXNB3, CHST3, UPRT, CHP2, CYP19A1, TAF10, ALG1, ATP1B1, FOXA2, THRA, MLYCD, LDHAL6B, AMY1C, LCMT2, MAP2K2, MAPK12, MDH2, POLD3, CD14, HLA-A, IDS, CYB5R1, ATP2A2, CCL7, PRKCG, NRAS, GRIN1, ETS2, DTX1, OR4K2, ACOX1, BRAF, TIAM1, NOS2, AKR1B1, BRCA2, MDM2, IL1A, FCGR3B, FBP1, SH2B1, COX4I1, CXCL8, TAS2R9, GAD1, HLA-G, SHC4, HK1, ARRB1, PGAM1, ISG15, PNLIPRP2, ITGB1, ECHS1, RASSF1, RPL14, ACSL6, MT-CO2, FCGR2A, ATP6V0A4, ME1, RXRB, C1GALT1, CD22, AKT3, PLA2G2A, ACER3, IFNA8, VCAM1, IFNA17, RPS6KA3, PTK2, B4GALT2

Column: peerj-13-20467-s007.xlsx-c2_cp_kegg_v2023_1_Hs_symbols-Unnamed_22
Genes (154): MAPK11, PIK3R3, BRAF, HAO1, PLA2G2E, ALDH7A1, PRKAG3, UBE2K, EMD, RPS6KA5, SPIRE1, HS6ST3, CLTCL1, ATP5PO, PLA2G4A, CTBP2, ARSB, PSMB9, ATP6V0A2, C8A, GTF2H2, MTMR2, GOT2, POLR2B, POLD1, ALDH9A1, HADHA, PCCA, ACYP1, KARS1, MAPK9, P2RX3, ADRB1, SYNJ2, MGAT4A, UGP2, IFNA10, CERK, AKT1, CD19, ITGA7, CYP1A2, PTH2R, SHC4, PLXNB1, ARPC1B, TAS1R3, ATP6V0A4, ADH1A, RPS6KB1, ITGB1, ITGA4, GALNT18, UGT1A4, ATP1B3, MAPK10, IFNA17, PAPOLA, ABCC9, U2AF2, NFKB1, VAMP8, FLT4, LEF1, MAPK13, FLT1, CSNK1D, PAX4, MAP2K2, UROC1, NSF, PRPS1, HLA-DQA1, AKT2, PLA2G4B, SCIN, GSTA5, CYP17A1, UGT2B7, MCM3, TAT, ASNS, GSTM4, IKBKB, NRAS, FECH, WNT10B, ARNT2, MYH15, IVD, MAP3K7, CD40, PIGB, ALDH1A3, PNLIPRP1, CXCR4, NFAT5, PLA2G2F, SPCS3, OR2AK2, FPGT, MAPK3, GK, PTGS2, ST3GAL4, GNA11, BAX, RXRG, CTSK, POLR2L, HLA-F, SMC1A, HSPA5, MAP2K1, TUBB4B, AQP1, CYP26C1, AKT3, LCMT1, TP53AIP1, HSD17B12, POLL, NMNAT2, CREBBP, IFNA21, MASP1, TPR, PIP5K1B, RAD23A, RB1, ALDH3A2, FMO1, KRAS, STAT5B, CHST12, HSPA1L, SMO, ICOS, REC8, AMY2A, RPS15A, NDUFA3, RAET1E, CANT1, SSBP1, IL1R2, CHPT1, TNFRSF17, GRIN2A, DLD, CD72, AXIN2, MT-CO1, ADH1B

Column: peerj-13-20467-s007.xlsx-c2_cp_kegg_v2023_1_Hs_symbols-Unnamed_23
Genes (150): UGT1A1, CYP3A7, AP4B1, TAS2R1, FZD9, ATP1B4, GALNT12, UGT2B4, FAU, IL12B, CDC14A, DDX6, PIGX, ALDH9A1, JAK1, CYP11B2, HSD11B2, RXRA, SMS, CACNA1D, MAPK13, IFNA13, NDUFA1, MDM2, B4GALT7, CCL25, HACD2, PYGB, RAB23, PSMD2, GAMT, RBL2, GGCT, AKT2, HLA-E, POLR3A, RBM17, CBS, ATP6V0D1, MGST2, RAC2, B3GAT3, ITGA4, CYP1B1, FGFR1, PGM1, PLA2G2A, NOS1, PDX1, MLST8, DUSP16, PCNA, HMOX1, ATP1A4, PLA2G5, ROCK1, GNA13, ADH1C, HK2, NT5E, NFKB1, BCKDHB, SIGLEC1, RPA4, IL7R, PAK6, ALG10B, SEC61A1, SMPD2, CXCL14, CA13, ACSM3, RAG2, NFKBIB, MAPK3, LAP3, AHCYL1, ABCG2, IFNA21, AXIN1, MAPK11, TAF7, COX8C, UGT2B11, PLA2G2C, C9, ARPC3, HLA-DQA2, MCM6, GRIN2B, SOS1, PLA2G7, HSPA1B, MAPK12, YKT6, ISYNA1, ULBP3, MBOAT1, SEMA3G, PTK2, HSD17B4, B4GALT4, PTH1R, ALDH3A2, NME4, MAPK10, PNLIP, MAP3K1, AKT1, DTX2, TGFA, ITGA5, CYP2C19, TNFSF11, STAT5A, TRMT11, MT-CO2, DCTN5, CASP3, MYL12A, GK2, STAM, MDH1, GNA11, ACTN4, ALDH7A1, DERA, ADRB1, IKBKB, ATP12A, POLD2, UBE2D4, PLA2G10, PRNP, ALDOC, IFNA6, TUBB3, BRAF, AGXT, AK1, WARS2, HEXB, PIP4K2B, ITGA3, POLD1, OR4N5, AKT3, H3-4, NRAS, FMO2

Column: peerj-13-20467-s007.xlsx-c2_cp_kegg_v2023_1_Hs_symbols-Unnamed_24
Genes (152): CADM1, SRP72, SPP1, PIWIL4, SMAD4, NRAS, IFNA7, FCGR3A, IL12A, AKT1, HSD11B1, CSNK1A1, GTF2H1, IL23A, MGST3, MAPK13, DLAT, DCP1A, CASP6, SNCAIP, KCNQ1, INPP5J, MDM2, EDNRB, UGT2B17, IAPP, C9, NFKBIA, HEXA, TACR1, CACNA1E, BAX, CYP2C8, AKT3, UGT2A3, THY1, KCNB1, RXRA, MUS81, NME1-NME2, ITPR3, RAPGEF1, HLA-A, ATP1B1, PRPF38B, UBOX5, APOA5, AVP, KMT5B, AXIN2, PIGA, CHP2, G6PD, STT3B, RPA4, EXO1, PRKCG, HLA-DQB1, DGAT1, CRAT, PLA2G2F, ASMT, EMD, ACTG1, HK3, PYGM, PTGS2, ERBB2, POLD2, MCM5, CYP11B1, GAD2, NFKBIB, AP3B1, VAV1, RB1, ADH4, ITGA2B, ST3GAL3, MAP2K2, GALNT2, PSMD3, TARS3, RAG1, TP53I3, PSPH, SKP1, ALDH3A2, NME1, TCF7, ALDH7A1, RAC3, A2M, ALDH3B1, GSTM3, LDHAL6B, TPO, ACAD8, AKR1B1, ABCC4, MAML1, PRSS3, MT-CO1, TNFRSF17, GRB2, PFN1, MAP2K1, BID, PRKX, SCIN, BRAF, MME, RPSA, SNAP23, AHCYL2, ITGA11, IFNA6, TPM2, C7, OR2L3, CD79A, GLUL, SLC9A3, HSPA2, POLR3G, CTH, TNFRSF1B, MMP9, ITGB1, WNT4, CTBP1, MAPK11, MGST1, PLA2G6, RELN, MTAP, MSH6, BTRC, PLA2G2D, ENPP7, IFNA14, NADK, PYGB, AGMAT, HMOX2, AOC1, B3GAT2, AKT2, MT-ATP6, HLA-DPB1, IQGAP1, UGT1A1

Column: peerj-13-20467-s007.xlsx-c2_cp_kegg_v2023_1_Hs_symbols-Unnamed_25
Genes (147): TAF6L, CTNNA1, GUCY1A2, EXTL1, IKBKE, NNMT, RPS6KB1, MAP2K2, NME2, GRIN2C, ADH4, RPS16, PLA2G2A, UGT1A4, SMAD3, CACNA1B, PRG2, CYP2B6, HK1, SUV39H1, LAMP3, STAT5B, ERBB3, TGFB2, KRAS, AKT2, STAT6, MT-CO3, MAP2K1, AKT3, ADIPOR1, OGDHL, NIT2, LDHAL6B, ECHS1, NR5A2, PDGFRB, KLHL9, ALDH7A1, IL1A, INPP5K, PYGM, PLA2G4A, ITGA3, IFNA7, NHERF2, RPS6KB2, CTH, APAF1, AK2, DEGS1, CSF2, CSNK1G2, B3GALT2, MAN1A2, VAV2, ACSM4, PLA2G12B, SUCLG1, HLA-G, RASGRP3, MT-CO2, PLPP1, CD3D, HLA-DMB, ACACB, UGT1A3, SEMA3F, PAOX, ARPC2, PGF, NRAS, ARF1, GPLD1, PLA2G2E, MAPK13, PSMC6, NEFM, ITGA11, ERBIN, FMO3, UGT2B11, IKBKB, CCL14, WNT9B, OR4K17, MT-ATP8, PRSS2, DSC2, AGXT, CTF1, PRF1, ME2, WNT10A, NFKBIA, IFNA16, MGST3, WASF3, GSTM2, AKT1, KIR2DS5, POLA2, DDB1, PLCD3, ADCY4, SRP68, GOT1, HK2, PRKX, ITGA7, UCP1, PFN2, NTRK1, PGM1, THOC1, IL11RA, C1QB, B4GALT2, IL2, PMAIP1, BET1L, POLE, CALML5, RBL1, NFKBIE, PIKFYVE, CR1, HLA-DQA1, CTBP2, RB1, MAPK1, CYP2C9, TOP3A, GALNT3, MAT2B, FCGR3A, HSD17B6, RXRB, GLYCTK, TAS2R16, CREB3L2, ABCC5, NOS2, LARS1, POLR3B, ZCCHC7, TACR2

Column: peerj-13-20467-s007.xlsx-c2_cp_kegg_v2023_1_Hs_symbols-Unnamed_26
Genes (138): NCOR2, CD81, VPS37D, GOT1, F12, MAP3K7, PLA2G10, MAPK13, CLDN20, DSG2, TPM1, VARS1, UBR5, MAT2A, IKBKB, SGPP1, PLRG1, HLA-DMA, MCM7, ASH1L, PAK6, HLA-DPA1, ATP6V0A4, CLTCL1, ACTG1, NME3, PC, ENO1, BRAF, C8G, COX5B, UGT2B17, CD19, PRKAG2, CDK4, PSMD1, SMAD3, PIGC, GAA, ATP6V1F, CSNK1E, ACOX2, RNASE3, UGT1A10, CCL15, GTF2F2, GALNT17, PLPP2, RAD54B, FLT1, ADH5, GRIA2, AKT3, UGT2A3, PLA2G2A, LPL, PIDD1, PTGS2, MAPK3, MLYCD, INPP5K, NFKB2, COX7B, SPHK1, B3GALT1, STX18, OR2L8, HK1, RAC3, NPY5R, ALDH9A1, TSC1, PIK3R5, PDPK1, FGFR2, PYCR1, MYLK, MAP2K2, MYC, LAMC2, AKT1, IFNA8, AK4, TKTL1, DLD, ADCY3, ATP5PD, ITGB2, PYGL, POLR3C, C1QA, HMGCS2, FTCD, SEPTIN5, CTBP2, PLA2G12A, TGFB1, ABCA12, PIKFYVE, NEIL3, CD3E, SKP2, UGT2B15, ITGA5, PTGS1, TUBB2A, ALDH3B2, POLR2A, TAS2R4, HLA-G, NUCLEOLIN, PRKX, GRB2, NRAS, EXOC3, RXRG, SKP1, EXTL2, PPOX, SARDH, WNT9A, GSTA3, POLE2, HSD17B7, ALDOA, AKT2, AXIN2, LDHA, NFKB1, ALG10, SYNJ1, RAB11B, FCGR2A, PDX1, RPL27, NODAL, PKLR, GSTM5

Column: peerj-13-20467-s007.xlsx-c2_cp_kegg_v2023_1_Hs_symbols-Unnamed_27
Genes (142): ITPR3, ATP6V0A4, FCGR2B, PDPK1, IL1A, CCL28, RAC3, CASP5, NFKB1, IKBKB, ALDH9A1, PLA2G5, POLA2, MS4A1, CYP2C19, SMAD1, TDG, PYGL, AMDHD1, RFXANK, FTH1, CYP2A13, IKBKE, PLA2G4A, PLA2G4B, UGT2A3, CNOT4, MDM2, LDHAL6A, MAPK3, AMT, IL12B, LAMC1, MTR, IL24, MAP3K7, HK3, UBE3A, ULK2, MT-CO1, F13A1, ERCC1, ADCY2, ARRB2, PARS2, MDH2, ADCY3, GALNT1, ALDH4A1, SLC1A2, MYL12A, UBE2G2, MARS1, COX8C, POLD1, CTNNBIP1, POLR3F, FGFR1, PEX11G, PSMC4, IFNA10, ALDH1B1, CTBP1, SEM1, GADD45A, HLA-DPB1, IQGAP3, ATP6V0E2, CCL14, ABCG1, EHHADH, ALDOC, TGFA, SETD1B, GSTM1, PIP5K1A, GSTA1, ALDH3A2, ABL1, ST8SIA1, SOS1, PLA2G2C, KMO, AKT3, ROBO3, COL5A1, CTSL, CTNNA1, AKT2, PFKP, RPS17, CR2, STX4, PRSS1, ASS1, EXTL3, TCF7, BMP8A, AKT1, GTF2F1, ATP1A1, UGT2B11, IL4, FCGR3A, PECAM1, FBXW11, GRIN2D, MAP2K2, UGT1A8, ITGA2B, GNAI1, NFKBIA, SMAD4, LDHA, DMD, UGT1A1, NFKBIE, SMAD3, IMPA1, ADH5, TPM3, CACNA1C, SCNN1G, SDHA, NEU4, GOSR1, NDUFA2, HLA-DQA2, PLTP, KIR3DL1, CCKAR, ACTN1, ALG11, POLR3C, NCR1, ARNT, LPCAT3, CASP3, MAPK14, PLCD4, COP1, CCDC12

Column: peerj-13-20467-s007.xlsx-c2_cp_kegg_v2023_1_Hs_symbols-Unnamed_28
Genes (135): GNB3, ADCY1, IFNA17, RPL26, SUCLA2, CANT1, DAAM2, MAGOHB, MAPK13, IRS2, STAT5A, TUBA3D, UGT2B10, PSMB3, IL12A, CACNA2D3, ITGA7, UGT2B11, AKT2, FGF14, PDPK1, ACOX3, UGT1A4, PLA2G2A, CYP2C8, COX7A1, UGT1A7, UBE2G1, MYL6, TCF7L2, CD22, CDH1, ST3GAL2, PAFAH1B2, HLA-DPB1, JAK1, SNAP25, NCK1, CHDH, MAPK1, OR11G2, UGT2A3, CCKBR, VPS28, JAM2, GPI, POLR3G, DOT1L, FCGR2B, CAB39, SEC61G, GNAI2, TNFRSF1A, MAP2K3, HMGCS1, KIR3DL2, AIRE, SOS1, PCCB, CASP3, DVL3, LTBR, ITPKA, KRAS, CAD, NEFH, BRAF, AKT1, ABCB9, CGA, WNT9B, ASPA, POLR2D, C1QC, PLA2G2F, APEX2, GTF2E2, NDUFA3, POLD2, UBE2R2, GLA, HEMK1, SUCLG1, UGT1A3, SPRED1, CBS, ALDH3A2, BEX3, TCF7, ALDH18A1, ABCB4, TOP3B, HLA-DQA1, ALG8, GALT, PIK3R5, IMPA2, PERP, GSK3B, ABL2, STAG1, POLD1, DGKQ, ALDOB, ENO1, GSTA2, TFRC, COL4A6, MARS2, ACACA, PRKACA, ADIPOQ, IL5, DLAT, PSENEN, ITPR3, C8B, MYC, RPS6KB2, RB1, RPS6KA2, SMAD4, FLT3, F11, DMD, DNALI1, MAPK3, HCST, CUL2, LAMB2, IKBKB, CHP2, CALML5, CNOT7, IFNA13

Column: peerj-13-20467-s007.xlsx-c2_cp_kegg_v2023_1_Hs_symbols-Unnamed_29
Genes (132): MTMR7, GADD45G, LAMB3, ATP6V1H, NOD2, AP1B1, HSPA1A, GRB2, RNASEH2A, GNE, OR11L1, PLA2G12B, ALG2, NFATC4, AMACR, TNFRSF1A, CFTR, COP1, ETNK2, UGT2B7, IL10, ACSL5, POLD2, LCMT1, CACNA1D, PRKX, NTSR1, UGT2B15, ITGA11, CBS, NDUFA1, CALML5, PLA2G4E, NFAT5, RPL24, CACNA2D3, PTK2, CYP2C9, SUCLA2, ATP6V0A2, MAPK1, MAPK3, MDH1, TCF7L2, ITPA, HLA-DRB4, GSR, PIK3R5, ITGA5, ALOX12, CYP3A7, RAC1, VEGFD, WARS2, GAD1, LIG3, RXRA, CTLA4, PSMC5, PLK1, AKT2, CASP3, NPY1R, SSBP1, UGT1A1, AMPD1, ITGB7, ADH1A, POLR3B, COX7A2, IKBKB, RPS6KA3, NSD2, TENT4A, HLA-G, LRP1, ATP1A3, ADCY3, ACER1, PIP5K1A, POLR2L, ALDH2, CSNK2A1, GRIA1, PIGR, MAP2K1, WNT7A, PLA2G2D, CFL2, SAT1, CACNA1C, CHMP2B, JAK2, POLR3F, MDM2, IFNA14, HSPA8, MAT1A, JAG2, ST3GAL1, NCR2, CD79A, CARS1, UGT1A4, HIBCH, ACACB, PKM, ALDH7A1, C8A, TLR5, HLA-DQB1, SMAD2, ACTG1, PLA2G5, POLR2C, PLA2G4A, CCL15, ALDH5A1, USE1, CD79B, PRKACB, CD22, ITPKB, FGF17, PIAS2, SMAD4, TBL1XR1, TAF4B, TKFC, MAPK12, SHH, NCK1

Column: peerj-13-20467-s007.xlsx-c2_cp_kegg_v2023_1_Hs_symbols-Unnamed_30
Genes (133): CAMK2A, ASS1, CYP3A7, WNT1, ALDH5A1, GOT2, NFKB1, CLDN18, LAMC1, TRIM37, CYP2C9, HLA-DRB5, PLPP1, TCF7L2, PDGFRB, YWHAQ, MAPK3, PIP5K1B, BTRC, NPY2R, GNG3, UGT1A1, RASSF1, WNT9A, PLA2G1B, CAB39L, MAPK1, IARS1, DGKB, INSR, PIK3R5, AKT3, ITGB1, EI24, PSMD14, EMD, ADCY2, PDE3B, CSF2, FYN, SUCLG2, VAV2, CTSK, NFATC4, MAP2K1, RPL29, HLA-DQA1, OR5P2, KIT, GFUS, B4GALT5, NAGK, DPAGT1, PLA2G12B, MT-CO3, RBX1, F13B, GSTA4, ITPK1, PFKP, POLR1H, HDC, TNFRSF13B, MAP2K7, NUDT2, SEMA6D, MAP2K5, DVL2, TAF6, CACNA1D, UROD, STX5, POLE, SV2C, RELA, KIR3DL1, RB1, ADH1A, UGT1A6, COX4I1, GSS, ULK2, MVB12A, VDAC1, TIRAP, FGF16, FLT3LG, EIF4G2, NAGS, SELL, LSM7, JAK3, DNM2, MAP3K7, DLD, MAPK13, PRKACG, MAP2K6, GZMB, FMO5, UGT1A3, ILK, PEX5, EXOSC8, ALDH7A1, POLR3F, ADCY3, ATP1A2, MMP7, IRS2, PRF1, PRKX, MYC, PLA2G4A, RFXANK, IFNA21, ABCB1, EHHADH, CFL1, AHCYL2, AMPD3, STAT5B, ITGAV, ATP6V0D1, LEPR, HLA-DRB1, MAPK14, LPCAT2, COX8C, MMUT, CTH, IL2, SLC8A1

Column: peerj-13-20467-s007.xlsx-c2_cp_kegg_v2023_1_Hs_symbols-Unnamed_31
Genes (126): GSTA4, MAPK3, CHP2, C7, NFATC3, VCAM1, NFKBIA, PIPOX, CACNA1C, ITGA11, SESN2, ADCY1, TARS2, KDR, PC, UGT1A1, DGKG, SHC4, BDH2, VDAC2, INPP5J, MYL2, COL2A1, NTHL1, AKT3, CER1, KRAS, MLYCD, HLA-G, ABCC1, HMGCS2, SLC8A1, UGT1A10, IDH3G, PIP5K1B, UQCRQ, HLA-DQA2, AMPD2, RAC1, UGT2B4, HRAS, FLT3, SMURF2, ABL1, LAMC2, MAP2K1, RPL28, CHERP, UGT1A5, RFC1, CASP1, ITGB2, SUCLG2, RPS6, FLT4, EHHADH, APOE, RRM1, OGDHL, PIK3R5, COX6C, HLA-DRA, CREB1, FLNC, FAS, IFNA16, IFNA6, LPAR1, JAK3, DAO, CD40LG, PHKB, HLA-DRB3, C1GALT1C1, BPGM, LLGL1, ASNS, PSMB2, SCNN1B, CPEB1, CDIPT, GTF2E1, STAG2, GSK3B, CHIT1, ETS1, PTGS2, TNFRSF1B, RHOD, RFT1, OR5P3, WASF3, AKR1B1, CTH, PLA2G5, WNT7B, PLK1, TCF7L2, SLC11A2, LCMT2, IL13RA2, ABCC8, NUMBL, LAMA4, TP53, PIK3CA, TLR5, ATP6V1E2, ASAH1, MAPK14, PRIM1, C8A, ADCY2, RXFP1, CAMK2B, STX4, NFKB1, CFL2, GPX7, APOC3, PLD1, CYP2C19, FBXW8, PRF1, GRIA2, UGT1A3

Column: peerj-13-20467-s007.xlsx-c2_cp_kegg_v2023_1_Hs_symbols-Unnamed_32
Genes (128): NRAS, PLPP2, ACO2, MAPK12, ATM, PHKA2, MT-ATP6, IFNA7, GSTM4, SEPSECS, PAK6, ITGB3, SHC3, MCHR1, TUBB2B, KRAS, INPP4B, ACACA, DMD, SETD1A, IGLL1, CDS1, LLGL2, RAB11FIP1, GNAS, RPL27A, MAPK3, FLNA, OXCT2, ACOT8, SLC8A1, RFC3, TGFB3, DPM3, SMAD2, LAMA5, ACOX2, SORD, COL3A1, MT-CO3, PLA2G4B, HLA-DPA1, ATP6V1H, DAO, GNPTAB, CARD18, NFKBIB, PLA2G4E, NOS1, SOS1, CFL1, E2F3, ADCY1, RAC1, MAML2, SOCS4, IFNA17, EGFR, KIR3DL2, AKR1A1, WNT7A, ITGAV, UBE2E3, STX19, PLA2G12B, PRIM2, MAP3K7, HLA-DQA2, C6, CYP2C19, CYP26B1, GPX6, PIAS1, VDAC3, NRG2, TCF7, UGT1A3, ABCD2, LSM8, GRIA1, TRMT11, SCNN1A, EHHADH, DOCK2, CAMK2D, TNNI3, CTNNA1, HSPA9, PCK2, ATG4C, OR6C1, PLA2G12A, GLO1, C8G, CASP1, ITGB1, EGLN2, UGT1A8, HIF1A, PSME1, COX15, AMD1, EIF4G1, MAT2A, TAF5, PPAT, IL22, CR1, C7, CPT1B, TPO, MUC2, FASLG, MAPK1, WNT8A, CD4, CYP2A6, COX5B, NME4, MYLK, GCDH, UAP1, CACNA1C, ADCY4, AKT1, RRM2, SMURF1, PIK3CB

Column: peerj-13-20467-s007.xlsx-c2_cp_kegg_v2023_1_Hs_symbols-Unnamed_33
Genes (126): MPST, GCLC, WNT8B, LDHAL6B, CD27, ENDOG, ABCB6, HMGCS1, HLA-DQB1, CAMK2G, VCL, RFC2, PLCE1, TRAF6, CYP2C19, COL4A1, FLT3, IL6, EGLN3, LEP, UGT1A7, PIK3CA, COX4I1, MCM4, MT-ATP8, SHC3, JAK2, RPS6KA2, IFNA8, TUBAL3, WNT7B, PHKA1, CYP2C8, CD40, MTFMT, MAP2K1, MYC, NFKBIA, KAT2B, GCDH, CACNA2D3, GOT1, GUCY2D, C8B, CASP3, TUBA1B, ATR, FLT3LG, PLXNA3, FGFR3, PCK1, AKT2, PLA2G4B, GZMB, DDOST, AKT3, FEN1, AKT1, LPAR4, MAPK1, MAOB, RBX1, EP300, LAMB1, UBA52, NME5, TNFAIP3, ITPR3, DGKA, RENBP, ACAA1, STAT5A, PSMC3, ACOX3, CSNK2A2, MAPK3, ALDH7A1, VANGL2, ANAPC7, LSM1, RELA, ACSS3, UGT1A10, CHP2, INPP5K, ITGB2, PTPRB, DHRS9, ACAP1, HSPA5, GSTM4, CREB3L3, ATP5F1D, PQBP1, BDKRB1, HMBS, CIITA, PLD2, IL12A, ATG4D, PIK3CD, PIP5K1C, C5, GSK3B, CYP2A7, ASPA, NFATC4, GMPPA, KRAS, IL13RA1, KCNMB3, CACNA1F, GTF2I, UBE2J2, KDELR1, OR6C75, GRIA3, SELP, VTI1B, DYNC2H1, SMPD1, IL10, RPS6KA1, ACSM2A, TAS2R43, FGF10

Column: peerj-13-20467-s007.xlsx-c2_cp_kegg_v2023_1_Hs_symbols-Unnamed_34
Genes (124): VAV1, ANAPC5, LIG1, PTDSS2, TRAF6, BECN2, NCK1, FLT3LG, LDHA, ORC6, ABL2, PRKACA, MAPK14, ACSM5, CHP2, XPC, CD74, WNT8A, PFKP, NME1, KMT5C, MCM2, WNT5B, UQCRQ, CCL18, PLA2G2F, NRAS, ACOX3, CNOT6L, PCCA, PLA2G1B, FLNB, MAPK1, NGF, SPN, AGRN, PAK6, ADCY3, CTLA4, E2F2, BMP8A, GRB2, CLDN17, IL1A, SESN3, TYRP1, CPE, LCK, ARRB2, WNT2, MAPK3, NEFL, ALDH1B1, SLC8A3, GRIA2, NFKB1, CACNA1D, COX6B1, KRAS, CACNA1G, ACTG1, RPL30, IL4, GTF2H4, OR10AG1, STAG3, RPS6KA3, CP, FGFR1, AICDA, PIK3R5, POLD4, ELANE, CYP27A1, ALDH6A1, LAMB2, CTSH, IRF3, ABCB7, CTNNB1, LHPP, SYNJ1, DRD1, LDHAL6A, GSTK1, DLL4, MYL5, DPYS, ITGB3, JAM2, CD247, PLPP3, PSMB5, CD59, SUGT1, CDKN2A, DYNC1H1, TAS2R40, FLOT2, UGT1A6, MAOA, CNTF, BET1, TARS1, C8G, GSTM3, CYP2C8, CHIA, IFNA10, FCGR3B, UGT1A10, UGT1A8, CREB1, MGAT4B, ANAPC7, B4GALT6, ACACB, AOC1, RAC1, FGF11, PLA2G4E, WNT2B, SLC27A2, RBMX

Column: peerj-13-20467-s007.xlsx-c2_cp_kegg_v2023_1_Hs_symbols-Unnamed_35
Genes (124): WNT11, GNAI1, SHC3, CLDN17, NRAS, CYP2B6, PLCD4, CACNA1D, WNT3, GSTM3, PIP5K1C, MAP2K7, OR6C76, SETD7, CBR1, MAPK3, PIK3CB, AKT3, CHEK2, GRB2, ITGB1, CTNNA2, DNMT3L, ACSL1, IKBKG, ATP5F1D, SLC25A17, LAMB3, GRIA1, GDF5, CACNA2D2, RAC1, ULK3, CALML5, COL4A2, CCND1, EGF, ALDH7A1, TAS2R41, ACACB, IL5, UGT1A7, TRAF3, HLA-DQB1, GMPPB, MUTYH, MAPK8, OTUD5, DGAT1, GPX5, HIP1, PLA2G2F, SLC8A1, RUNX1, PRF1, ABCA8, ASAP2, HLA-DPB1, NFKBIA, GRK7, FGF12, ATP5PD, HSPA4, PGM2L1, CCL17, KRAS, MYC, PGR, ALG6, DTYMK, H4C16, LSM4, ANAPC2, ABL1, CAMK2A, CPS1, GNAQ, RAET1L, UGT2A3, WNT8B, AP2A2, PSENEN, VTI1A, SERPINA5, AKT2, TNFRSF1A, OLR1, EXOSC6, PRLR, TBPL1, PRKX, TCF7L2, LIPC, ANAPC5, XPA, NFKB1, ALDH2, IRS1, CR2, ATIC, HLA-DRB4, PTPRC, RASGRP3, TUBA3C, TAT, MAPK12, DCTN4, FEN1, RPL36, ATG3, AP1G1, INMT, PLCD3, C8B, TYMP, DARS1, SPTLC2, DRD2, PSME2, PIK3R5, L2HGDH, ATP6V0D2, NPL, NFATC4

Column: peerj-13-20467-s007.xlsx-c2_cp_kegg_v2023_1_Hs_symbols-Unnamed_36
Genes (122): TREX1, GSTM2, CACNA1C, APPL1, SHC3, UGP2, MAPK1, PCYT2, DNM3, TDO2, SELPLG, ACACA, LAMC1, TSNARE1, HLA-DQA1, IFNA21, GAD2, NME2, C4B, ARRB2, EDNRA, MPV17, SKP1, ATP6V0E1, IL10, FGF13, NRAS, PARP1, PARD6B, PIK3CD, BDNF, CAPN2, DCLRE1C, FAS, CD14, PIK3R5, WNT2, MAPK3, TUBB8, YWHAB, DRD3, SGK1, MIF, BDKRB2, EIF4E1B, UBE2L3, MAN2A2, SGCD, MYL2, ACAA1, NDUFA2, HLA-DRB5, SMAD2, HLA-E, UBE2QL1, HARS2, DLL3, PIK3C3, SPTLC1, IFNA13, UGT1A6, DPYD, SLC8A1, GABARAP, PSTPIP1, ANAPC4, WNT10B, LIG1, AGL, MAD1L1, DYNC1I2, COL4A4, CYP2B6, CHP2, RASSF5, SOS1, GRK7, NTNG1, PSMB4, PRKACB, TOLLIP, TRAF6, TAS2R39, DAXX, EIF4A3, UGT1A4, GTF2H3, MAPK8, DGKI, CPT2, CAMK2B, APAF1, ALDH7A1, CTPS1, NFKBIB, CCL20, WNT2B, FGG, LSM7, PRKX, HIBADH, COX7A2L, CNTFR, PLA2G4B, ABCA4, TXNDC12, NFATC3, ITPKA, EGF, NFAT5, RPS20, SHC4, CTSG, OR6C70, CDKN1A, ALDH3A1, GTF2H2, CACNA1S, AP2A2, FCGR2A, UGT1A8, P4HA3
